Gene lists read by software from the paper's tables and supplementary files (Rummagene). Names were converted to human gene symbols, whatever the organism studied; row order is not kept.

Genes (52): PDGFRB PRPF31 MYBPH CLCN7 SCAP APOB SLC34A1 MSH6 CLCNKB AHI1 CLCNKA CFTR IFNAR1 MYH7 HNF1A HSPG2 STUB1 SCN5A COL4A5 EPHA2 KANSL1 COL6A1 KCNH2 KCNT1 RAPSN TTN FOXC2 TNFRSF13B DUOX2 FGA CEP290 LAMA3 MUTYH LAMC1 FBN1 GCK ALAS2 NOTCH3 PAX4 PKD1 SMAD6 SCN1A MITF KCNE2 CAPN3 FGFR1 FZD4 CACNA1G PCDH15 ALDH2 GJB2 CLCN1
Column: mmc1.docx-1-GeneA
Caption: Supplementary data 1

Genes (64): TRAPPC11 HLF AK9 TCIRG1 MMP14 SCN9A SLC26A4 ATP2B4 MYH7 TBP RPE65 SQSTM1 SLC12A3 KCNH2 DUOX1 TCF3 SLC34A3 DES SCN4A OGG1 CLCNKB ADH5 PCSK1 USH1G TRPS1 CLPX TNNT2 BMP2 CACNA1A JUP CRB1 SCN2A COL6A3 PIEZO1 UROS SCN8A FGB POLG CACNB4 LAMA4 GJB6 KLB CNOT3 DEMA1 SLC20A2 APOE LAMA5 TSPAN12 HNF1B CEP290 PKD2 MYO7A KCNJ10 CACNA1G CACNA1C KCNQ2 KAT8 IFNGR2 AGXT2 CHD7 LAMB3 MUC4 MUTYH HNF1A
Column: mmc1.docx-1-GeneB
Caption: Supplementary data 1

Paper: PMC9289819
